Paper: PMC12592946
Gene lists read by software from the paper's tables and supplementary files (Rummagene). Names were converted to human gene symbols, whatever the organism studied; row order is not kept.

Column: ijccm-29-10-829.nxml-Table_1-Case_no; ijccm-29-10-829.nxml-Table_2-Case_no; ijccm-29-10-829.nxml-Table_3-Case_no
Genes (11): BBS9, C12orf57, C2, C3, C4A, C5, C6, C7, C9, PLAC8, SUPT20H
